Paper: PMC3206293
Gene lists read by software from the paper's tables and supplementary files (Rummagene). Names were converted to human gene symbols, whatever the organism studied; row order is not kept.

Column: 1479-7364-3-4-362.nxml--Systematic_name
Caption: reaction mechanism in catalysing the reduced nicotinamide adenine dinucleotide (phosphate) (NAD(P)H)-dependent oxido-reduction of carbonyl groups.[**1**]  Systematic and trivial names of human Aldo-keto reductases (AKRs)AKR1A1AKR1B1AKR1B10AKR1C1AKR1C2AKR1C3AKR1C4AKR1D1AKR1E2AKR6A3AKR6A5AKR6A9AKR7A2AKR7A3
Genes (14): AKR1A1, AKR1B1, AKR1B10, AKR1C1, AKR1C2, AKR1C3, AKR1C4, AKR1D1, AKR1E2, AKR7A2, AKR7A3, KCNAB1, KCNAB2, KCNAB3
